Paper: PMC10223408
Gene lists read by software from the paper's tables and supplementary files (Rummagene). Names were converted to human gene symbols, whatever the organism studied; row order is not kept.

Column: pharmaceutics-15-01529.nxml--Formula; pharmaceutics-15-01529.nxml--Unnamed_0
Caption: the administration. The results of pH measurement of the hydrogel formulation are shown in **Table 6**  The results of measured pH and drug content of in situ vaginal gel (mean ± S.D., n = 3)G1G2G3G4G5G6G7G8
Genes (6): BAG6 C6orf47 CLIC1 GPANK1 MSH5 PRB3
